Source: Rummagene, which extracts columns of genes from supplementary tables. Genes are given as human symbols even where the study used another organism, and not in the table's order.

Genes (10): ARMCX1 BCOR FLNA HSD17B10 LAMP2 MED12 RLIM SCML1 SPIN2A UPF3B
Column: 42003_2025_7691_MOESM2_ESM.pdf-2-ID

Genes (514): A2M ABCA8 ABHD12 ABI3 ABI3BP ABLIM3 ACAP1 ACKR1 ACP1 ACTR1A ACVR2B ACVRL1 ADAMTS1 ADAMTS10 ADAMTS4 ADCY4 ADD1 ADIPOR2 AGBL5 AKNA ALDOA ALX3 ANAPC7 AOC3 APOBEC3C APOOL ARHGAP10 ARHGAP15 ARHGAP22 ARL6 ARL6IP5 ASB7 ASXL1 ATP1A2 ATP23 ATRAID ATXN7L3B BAX BBS10 BCAP31 BLOC1S2 BUD23 C17orf75 C1orf54 C2CD2 C2orf68 C4A CALD1 CAPN7 CARD10 CASC3 CBLL1 CCDC121 CCL14 CCL22 CCN1 CCR6 CCT7 CD1C CD27 CD93 CD96 CDC23 CDC42SE2 CDIPT CDK13 CDK16 CDKN1A CEACAM21 CELF2 CEP85 CFP CHCHD3 CHCHD7 CHM CLCF1 CLDN12 CLDN5 CMSS1 COL15A1 COPZ1 COTL1 CRCP CRNKL1 CTU1 CX3CL1 CXCL16 CXCL2 CYGB CYP1B1 DDX1 DDX56 DDX60 DENND3 DFFA DKC1 DKK2 DLG1 DNAJC14 DNAJC19 DOCK4 DUS4L DUSP5 DVL3 DYNLRB1 EBP EDN1 EGR3 EHD1 EHD4 EIF4A2 ELK1 EMC1 EMD EMP3 EOGT EPB41L5 ERAP1 ERG28 ERGIC3 ETS1 F3 FAHD2A FAM110D FAM149A FAM161A FANCF FAS FASTKD3 FAT4 FCHSD2 FGD3 FGD5 FGF2 FHL3 FILIP1L FKBP4 FKBP5 FLI1 FLII FLNA FLNC FMR1 FNBP1 FOSB FOSL1 FRAT1 FXR1 FXYD5 GAB3 GALNT2 GDPD1 GET4 GFM1 GGT5 GGT7 GID8 GIMAP1 GIMAP4 GIMAP5 GIMAP6 GIMAP7 GIMAP8 GLUL GMFG GPATCH1 GPHRB GPR132 GPR183 GPRASP3 GRAP GRK5 GSK3A GSTO1 GTF3C2 H2AZ2 H2BC21 H4C8 HBEGF HDAC6 HDAC8 HIC1 HLA-DQB1 HLA-E HNRNPUL1 HSF1 HSPA12B IFI44L IFIT5 IFITM2 IFT56 IFT80 IL15 IL15RA IL33 IL34 IL3RA INPP5D IPO8 IRAG1 ISG20 ITCH ITGA1 ITPRIP JADE3 JAM2 KAT2A KIAA0513 KICS2 KLF2 KLF6 KLHL7 KSR1 L2HGDH LACC1 LAMP2 LDB3 LHFPL2 LIF LIG3 LMAN2L LMO2 LMOD1 LPAR6 LRCH1 LRRC8C LSM14B LYL1 LYSMD1 MAF1 MAGIX MAOB MAP2K3 MAP7D1 MAPKAPK5 MAX MCTP1 MED21 MEF2C METTL1 METTL22 METTL25B METTL2B METTL6 MFNG MICAL2 MLKL MLPH MOB3A MOCS3 MORF4L2 MOSMO MRPS33 MRPS9 MT1M MX1 MYADM MYH11 MYO1E N4BP2L1 NAIP NCOA7 NDN NDUFA1 NEDD4 NELFCD NEXN NFAM1 NFKB1 NHLRC1 NINL NKRF NLRC3 NLRP3 NMRAL1 NONO NOS3 NR2C2AP NR4A3 NR5A2 NRP1 NSDHL NT5E NUDCD3 OPA1 OSTM1 P2RY13 P2RY14 P2RY8 PABIR2 PALD1 PAM16 PARP14 PCBP2 PCSK7 PDE1B PDGFRB PDHA1 PDLIM1 PDZD11 PECAM1 PEX1 PFN2 PGM5 PHB1 PHF11 PHLDA3 PIGT PIGW PIP4K2A PIP4K2C PLAC9 PLAGL2 PLD2 PLD4 PLEKHO2 PLK3 PML PMP22 POFUT1 POLA1 POLR3E POP7 POT1 PPM1F PRAG1 PRAM1 PRDM1 PRICKLE3 PRKCB PSAP PSMB10 PTCD1 PTGDS PTPRE PYCR3 QKI RAB20 RAB8B RABGEF1 RALGAPB RAMP3 RASA3 RASAL3 RASGRP2 RASGRP3 RASGRP4 RASL12 RASSF5 RB1 RBM10 RBM28 RBM45 RBMX2 RCN1 RCSD1 REM1 RFT1 RGP1 RHOB RHOF RHOG RHOJ RICTOR RIN1 RINT1 RIPOR2 RNF130 RNF26 RNF40 RNF41 RNMT RP9 RPP14 RPS27L RPS6KA4 RSAD2 RSRC1 RTL8A RUBCNL RUSF1 S1PR1 S1PR4 SAMD4B SAMD9L SELL SELP SENP1 SENP2 SENP5 SERPINB8 SH2B3 SIK1 SLA SLC25A28 SLC25A40 SLC46A3 SLFN11 SLX4IP SMUG1 SMYD5 SNAI3 SOD3 SOX17 SOX7 SPAG16 SPNS2 SQOR STAB1 STARD13 STARD7 STEEP1 STK10 STK35 STMP1 STN1 STX11 SUDS3 SUPT16H SUPT5H SUSD3 SVIL SYNE3 SYNPO SYNPO2 TAF6 TAX1BP1 TAX1BP3 TBC1D10C TBC1D23 TBL2 TDRKH TEX10 TFAP4 TFCP2 TGFBR2 THBD TICAM1 TIGD5 TIGD7 TIMCC TIMM50 TLR3 TLR4 TM6SF1 TM9SF4 TMED4 TMEM38B TMEM71 TNC TNFAIP8 TNFRSF1B TNFSF12 TNFSF12-TNFSF13 TNFSF13 TNIP2 TNXB TOMM70 TPSAB1 TPSB2 TRIM22 TRMT2B TRMT5 TSPAN17 TSR2 TTLL5 U2AF2 UBAP2L UBE3D UBE4B UBLCP1 UCKL1 UNG USP45 UTRN VSIR WDFY1 WDFY4 WDR72 WIPF1 XPNPEP3 XPO1 YAE1 YIPF6 ZBED1 ZBED8 ZBED8L ZC3H3 ZCCHC24 ZCCHC7 ZDHHC23 ZEB1 ZFP41 ZFP64 ZFTRAF1 ZMYND15 ZNF343 ZNF396 ZNF417 ZNF507 ZNF544 ZNF572 ZNF585A ZNF585B ZNF619 ZNF623 ZNF674 ZNF696 ZNF717 ZNF749 ZNF75A ZNF77 ZSWIM1 ZYX
Column: 42003_2025_7691_MOESM5_ESM.xlsx-DATA2-GENE_ID

Paper: PMC11846847
